Paper: PMC10104215
Source: Rummagene, which extracts columns of genes from supplementary tables. Genes are given as human symbols even where the study used another organism, and not in the table's order.

Column: media-2.xlsx-SuppTable2_allreplicatedSNPs-Unnamed_4
Caption: We performed TDT using all 435 CP case-parent trios (**Supplemental Table 1**)
Genes (66): IL6ST, DLC1, SHROOM3, CUX2, SEMA4D, CRTAC1, ARID3B, SCNN1B, IARS1, ABCA4, PAX4, UGT3A2, GNB1L, POU5F1, LRPAP1, C5orf47, SYT14, TP63, NAA25, VPS13B, SGCD, SLC25A21, OPALIN, NRG1, COL8A1, MTMR3, IRF6, ADAM28, VIRMA, MAFA, ELMOD1, CYRIA, KCNA2, MAU2, UBL7, LMO2, FAABTP, ATP8A2, STK3, MYH9, MKNK2, PRKN, FGFR1, PTCH1, PAPPA, DLG1, PTPN11, SHTN1, CLN3, GOSR2, SLC15A1, HSD17B3, THADA, CLK3, SNRK, VAX1, SFI1, KLHDC4, PAX7, NTN1, SCAPER, PCM1, TPM1, MAFB, SALL4, TMCO4
